Paper: PMC13557701
Gene lists read by software from the paper's tables and supplementary files (Rummagene). Names were converted to human gene symbols, whatever the organism studied; row order is not kept.

Column: Table1.xlsx-Supplementary_Table_1-ferroptosis
Genes (482): NDRG1 SLC7A11 MAPK8 MAP3K11 RELA GLUD1 DUOX2 ADIPOQ FADS2 USP35 PIR CREB5 IFNA8 MAP1LC3A ENO3 TMSB4Y GSK3B SLC38A1 NUPR1 ABHD12 GSS NR1D1 SENP1 KLF2 TOR2A HMGCS1 DPEP1 RARRES2 SLC16A1 ACSL4 IFNA21 BRDT KDM5A SLC1A5 PPARG PEX16 STK11 CFL1 ULK1 TMBIM4 ALOX5 AR PARP11 AKR1C3 CISD1 CARS1 COPZ1 PANX1 MTF1 EMC2 LOX ACO1 GPX4 MAPK14 IFNA16 PARP4 ATM SOD1 CISD3 TF FABP4 ATF3 NR1D2 ALOX15B GALNT14 RRM2 POR CHMP6 SLC39A7 HSPA5 HELLS OTUB1 IFNA17 NEDD4 PRKAA1 ACSL1 ATG16L1 LSS GABARAPL2 SCD GLS MTCH1 PARP8 CBS ENPP2 SLC11A2 PRDX5 CS TP63 TIMP1 PEX13 BRD7 NOX4 ACSL3 JAK2 TAFAZZIN RB1 DLD GCLM ZFP36 MMD PRDX1 ACSF2 IFNA2 EGR1 NEDD4L ELOVL6 TRIB2 IFNA6 ALOX12B MAPK3 STING1 ELOVL5 LAMP2 SAT1 CCL2 IL6 SLC25A28 DDR2 CCDC6 YY1AP1 BRD2 DDIT3 CIRBP MT1G IFNG LIG3 CHP1 DDIT4 AGPAT3 PARP6 CAMKK2 RICTOR GCLC PGRMC1 YTHDC2 ACOT1 AGPS CHMP5 PSRC1 PARP15 IFNA1 MIB2 CISD2 KDM4A LONP1 QSOX1 PIK3CA BMAL1 CGAS ATG13 PRDX2 DUOX1 ELAVL1 LYRM1 PPP1R13L ADAM23 DHODH PEX10 PEX11B HFE EPAS1 GSR BEX1 NF2 NOS2 PEBP1 PSTK VDAC2 SCP2 PLIN2 SLC39A14 AMN CYB5R1 P4HB HMGB1 PEX5 ATF4 USP7 IREB2 VDAC3 HRAS FLT3 NCOA3 PROM2 CDKN1A PARP12 ABCB7 DNAJB6 ALOX15 BACH1 CA9 CAT MIB1 MAP3K14 ACACB ATG9A HMGCR PARP1 HEPH TP53 IDO1 CDO1 MAPKAP1 TRIM26 ABCC1 MS4A15 FGF21 CYBB STEAP3 PARP14 NQO1 AQP8 HCAR1 PLA2G6 MARCHF5 SLC40A1 CDH1 ACADSB HMOX1 MEF2C GCH1 AIFM2 MFN2 SNX5 PANX2 PGD AQP3 KMT2D NCF1 MAP1LC3B MGST1 PAQR3 FBXW7 PROK2 AQP5 ATG3 IFNA13 LPIN1 NCF2 B2M IDH1 NCF4 NOX3 OSBPL9 FOXO4 CDC25A TRIM46 SREBF1 SREBF2 VDR SUV39H1 CTSB MAPK1 ASNS MLST8 PARP10 IFNA4 BAP1 PIEZO1 MIOX FH TFAM HILPDA TXNRD2 GOT2 SCD5 EZH2 WWTR1 LIFR STAT3 PEX19 CD44 MTDH PDSS2 USP11 KEAP1 FURIN CD82 MLLT1 SELENOI TNFAIP3 FZD7 CYP4F8 RPL8 SOD2 PRR5 TIMM9 ABCB8 NFE2L2 ATF2 HDDC3 NR5A2 TFAP2A HSF1 MDM2 PRKAA2 EGFR PHF21A TBK1 KDM3B PRDX6 ANO6 CDKN2A ECH1 ZEB1 ETV4 ALOX12 GSTZ1 TXNRD1 BCAT2 KIF20A WIPI2 MTOR PARP9 PDK4 ALOXE3 FASN AKR1C2 JUN CHAC1 METTL14 IFNA7 PARK7 CPEB1 SMPD1 TRIM21 MAPK9 MPC1 PTGS2 NR4A1 CHMP1A ATG7 ASAH2 INTS2 HMOX2 SIAH2 PEX11A TERT FAR1 CP KDM5C ATG5 TNF ATP5MC3 SNCA TYRO3 SIRT1 AKR1C1 FTH1 YAP1 SOCS1 TFAP2C TTPA ULK2 DECR1 PEX6 BRD3 RPTOR SIRT2 BECN1 MYB GABARAPL1 SOX2 PPARD EGLN2 AEBP2 TSC1 ALDH3A2 HERPUD1 TXN SQLE TGFB1 IFNA5 BRD4 WIPI1 NT5DC2 TRIB3 LGMN ALOX5AP MDM4 POM121L12 GPAT4 FTMT PARP16 GDF15 PEX12 CXCL2 HSPB1 DPP4 FNDC5 GSTM1 PTEN VDAC1 LCN2 ABCC5 CAV1 MYCN PHKG2 SESN2 PLIN3 PTPN6 SQSTM1 FXN PARP2 XBP1 TFRC ACACA HIF1A KDM6B PEDS1 TGFBR1 ADAMTS13 SMG9 SEPSECS SNX4 MGMT PTPN18 IFNA10 FDFT1 SIRT6 KLHDC3 GLS2 SIRT3 IFNA14 CYGB PRKCA HAMP SLC3A2 GJA1 FANCD2 BID PPARA COX4I2 G6PD FADS1 TLR4 IDH2 GRIA3 LPCAT3 SRC ARF6 TFR2 PLA2G7 NOX5 TMSB4X HJV GLRX5 ISCU LPCAT1 RBMS1 PARP3 ATG4D NRAS DAZAP1 KRAS PEX3 GOT1 ACVR1B MICU1 CDCA3 BRPF1 NOX1 NFS1 MUC1 CREB3 BDH2 AKT1S1 LCE2C PML VCP DCAF7 FTL SRSF9 OGDH NCOA4 CREB1 IL1B CLTRN PEX2 SMAD7 AHCY

Column: Table1.xlsx-Supplementary_Table_1-lactylation
Genes (377): LYZ PARP1 TPR UBE2E1 KRT10 KRT1 TKT PFN1 ECHDC1 MAGOH H2BC14 PIK3AP1 PDLIM1 RCC2 PPP1R2B FUBP1 BRD4 ATP5F1B H1-2 CA2 DDX42 COPS4 RPL29 RIMS1 RBM25 MNDA CRABP2 XRCC6 GLO1 RECQL DDX39A DDX3X ZNF706 FKBP3 NUP50 PPP1CB AHNAK TSSC4 AKR1C4 DHX9 SMARCC2 ALYREF EP300 BTF3 SUMO2 PCMT1 HNRNPL CFDP1 PPIA H2BC17 TMA7 GIGYF2 HDGF RPA1 HSP90AB1 LRPPRC CBR3 SAFB PFKP H2BC26 XPO5 PCSK9 WDR33 EIF3J EEF1A1 JMJD1C C19orf53 TPM4 HMGN2 TP53 PPP1CC TRIR S100A2 PKM CD2BP2 RBMX MAPRE1 ZMYM3 LAP3 PRKDC GSTP1 H3C15 HDAC2 ARID1A H4C1 DDX17 DDX5 PCBP1 HMGB1 KAT7 ZNFX1 HNRNPD ALDOA H1-3 GAPDH HNRNPF LDHB HCFC1 MPHOSPH6 H2BC3 SSB RPL13 SET CALM1 CBX5 TRIM28 ALDH1A1 RFC1 SF3A1 IARS2 HSP90AA1 H2BC12 RPL14 LDHA ADNP HSDL2 ALDOB PABPN1 SATB1 HNRNPC HMGN1 PDAP1 SIRT3 ARID3B MSN CALR CPS1 NONO PRDX1 PSME3IP1 SLC16A7 BOLA2 ZNF280C ZNF207 NR4A3 MYH13 EIF4G2 BZW2 HDAC1 AARS1 SIRT1 CACYBP RPL24 EIF3D CEBPZ GPC3 DDX39B KAT5 PHC3 RFC4 DDX46 KIF2C CALML5 IRF2BP2 KHDRBS1 ACAA2 HSPA1A FABP1 H2BC9 HMGN4 POLDIP3 DDX21 DDX18 RACGAP1 PSMC1 THRAP3 HLTF PSMA7 HDAC3 S100A6 VIM JPT2 FABP5 DHX16 CNN3 H2AZ2 MBP H3C1 NUCLEOLIN PTBP1 CBX3 SMARCA5 PPM1G EIF4G1 PES1 CSRP2 SUB1 CDV3 SNRPA1 MTA2 TST SFPQ ADH4 HNRNPK UBE2M LGALS1 NEFL LCP1 MTA1 TOP2B PFKFB3 NOP2 RALYL H2AX ZC3H4 H2BC13 SLC2A1 HNRNPU MAP2K4 DFFA ALB THOC2 SOD1 RBM39 ALDH2 PCBP2 RSL1D1 ANXA6 HMGN3 FAM50A GTF2F1 H2BC5 NUDT21 NSUN2 PHF6 EDF1 SMARCA4 SH3GL1 H2AJ S100A11 SRRM2 PABPC1 KHSRP ZYX SF3B1 ARID3A CWC15 PRPF6 DCXR SIRT2 TMPO IFI16 SRP14 THUMPD1 CALD1 CHD4 IK ARPP19 HAGH EIF4H CDC5L RPS11 VARS1 GSTO1 ENSA EAF1 NOLC1 CDYL DDX41 HSPE1 ACIN1 CHERP HDHD3 ZRANB2 MPC1 RPL22 ADAR BCLAF1 YLPM1 PRDX6 TMSB4X SRRM1 GLUD1 LEMD3 CSRP1 H2BC18 RBM17 TPI1 MBD2 PTMA NOC3L GSTA1 HSPD1 ZC3H18 JPT1 RPL5 H2BC21 MDC1 TXN SCFD1 PAK2 RPS23 HDAC8 IDH2 EEF1G MYH9 ILF2 SFN HNRNPH1 STMN1 CNN2 UPF1 EMG1 IKZF1 G6PD SLC4A4 EEF2 CREBBP SARNP HEXIM1 NCDN NHLRC2 PCNP LASP1 PRAM1 KAT2A RRP1B RAN ILF3 ANXA1 RBM14 PGK1 RBM10 HNRNPA1 ARGLU1 NUCKS1 DHRS7 S100A4 TERF2 BZW1 WIZ PRCC HMGA1 DECR1 KAT8 NUDT5 GATAD2A HDGFL2 H1-5 XRCC4 GATAD2B CBR1 GTF2I ALDH1B1 NUP133 KRT18 LSP1 MAGOHB RPS27A WBP11 H3-3A U2SURP ENO1 FLYWCH2 U2AF2 CCNA2 HNRNPM CFL1 NPM1 SMC3 WAS H2AZ1 SMARCC1 SPR MKI67 DHRS2 PPIL4 H2BC15 PFKM TCOF1 CCT5 RB1 GFAP RANBP2 ACAT2 AARS2 EHMT2

Column: Table1.xlsx-Supplementary_Table_1-inflammation
Genes (1155): C8G ACTN4 STAT1 STAP1 CSF2 GHR ANK3 CYSLTR2 LTB ELANE STMN1 E2F8 CALCRL SVIL USP8 SPATA2 PAFAH1B1 HYAL1 MAPKAPK2 SIRPA IL6 SETD4 CFHR2 PPARG BCL10 TIGIT ACOD1 CD274 KIF23 NCKAP1L TLR6 PTGES SYT11 SERPING1 TFRC TRAF3IP2 CAMK2N1 CCR1 RUNX1 IL9 PAX6 TTLL12 F2R UFD1 OR2A7 LGALS9 SNCA ACKR1 CXCR2 CAV1 PTGDR ZFYVE26 TNFSF15 SLC7A5 GATA6 STAT6 ADCY1 IL27RA IL13 CIITA PLCG1 F2 ZFYVE19 AURKB TAF9 CCL24 TRAF3 CHMP3 ROCK2 ITGB2 CHMP7 VNN1 CNR1 IL36B PPARA TEK CRLF2 BMPR1A EPO CHMP4C IL17RA APOE AKT1 FGF2 MAVS ACE2 SETD2 LDLR SPP1 LIFR FYN PLA2G3 HSP90AA1 ATP2B1 IL18RAP AIF1 BST2 NES KIT MAPK13 ABCC1 UCN PSMB4 MSMP CD5L ASS1 ORM1 C1QTNF4 INHBA CXCR5 IL2RB SON TLR1 CD36 CNTFR THBS1 IL21 RAC1 CLEC7A IFIH1 CCR7 CUEDC2 TNFRSF9 LRRC32 GBA1 IL23R MC1R RGCC KLKB1 MPL PDCD4 CXCL16 AKAP12 CYSLTR1 CXCR3 PTGIR BIRC3 ADAM8 AQP4 NLRC4 MRC1 CDC25B SHARPIN HPX WNT11 BRD4 ARFGEF2 GPR75 ACTR2 B2M LMNB2 LYN TNFRSF11A CCL20 DOCK8 PTGER4 EPHB2 IL20 TIMP1 IGLL1 TRIM56 PYCARD PELI3 KLF4 SRC RFFL CCR9 PSMA1 IL17RC MIF FPR2 IL6R EREG FOXP1 IL17RB TNFSF12 LTBP3 TRIM16 CXCL13 IL1RAP WNK1 HIF1A IFNA7 ITGAM LEP CXCL3 RAG1 CHMP2B DUSP10 RPS6KA4 IFNA13 SLC11A1 CD34 NKIRAS1 UBAC2 RASA1 OASL SBNO2 STING1 TMSB4X TNFSF14 CFHR1 SCGB1A1 SNX4 FGR MAPK11 NTRK1 CUL7 VAMP3 GPER1 IL3 GPR33 NUPR1 CHUK CXCL11 KIF20A BATF TNFRSF25 FCGR1A TLR7 IL17RD IL22RA1 P4HB EDA2R YARS1 AGT KAT2A IKBKE CFP PARP14 CYLD C8B IL31RA TYK2 YTHDF2 IFNAR1 CD40 IFNA4 STAT2 ADAMTS12 PRKN CASP1 RAB7B PHB1 IL17C ROBO1 PSMB9 GPRC5B ATF2 ABCC8 FN1 CHID1 CRP AIRE PKN2 FUT7 IFNE COL3A1 GATA4 H2BC21 RNF185 IFI35 HRAS OAS3 NFE2L2 IRF1 STAT5B CD226 LBP C7 PTGER3 RABGEF1 CCDC3 CD2 CCL25 CPTP GPR18 FOXF1 CARD14 ERBIN ZBP1 CBL TBK1 RPS6KA5 ITK PRKCQ GDF2 IL5 EPX CNTF NLRC5 CX3CR1 GPS2 NKIRAS2 CYBA STAT3 NLRP2 PRKCE CNIH4 LCK IL27 IL12B RASGRP1 TNFSF8 KLF2 ADCY7 SPHK2 SPHK1 MAPK3 ALOX15 SPPL2A NLRP3 CUL3 AURKC IFNL2 CCL5 MMP8 CDC37 STAT5A SELENOS IL17RE NFKBIZ LEF1 LCN2 PTPN2 IL12A HMOX1 TMEM106A PLSCR1 NR1H3 OTOP1 SNX18 TRAF1 IL17B ZEB1 PTPN22 PALM3 IL13RA2 WAS C1QA C2CD4B CLU GPX1 IL38 GHSR RIPK1 TREM1 CCN4 NFKB1 LEPR FLT4 NT5E ADRA2A VIM IL36R ARRB2 INHBB PARK7 YY1 CXCL10 RIPK2 PLA2G10 SAA2 CD83 OPRM1 IL34 IL33R JAK3 HMGB1 SUSD4 ANLN ECM1 SLIT2 CHRNA7 IL9R IL12RB2 PIBF1 BTK STAMBP FEM1A YES1 TEX14 HAMP PPARD OSMR APOD HSPA1B VPS4A BTNL2 C6 CCL11 JAK1 TNFRSF1B LILRA5 SOD1 RORA LTF MYLK3 PRLR IFNA6 DHX36 RHOC PRKAR1A C1QB PIAS4 IFNA2 SELENOK IL10RA TRIM32 APOA1 CCL28 VSIR S100A8 SLAMF9 TLR9 CD3E PTPRJ CD81 HFE SNX9 SMPDL3B SELE RAB35 APPL2 S100A9 CSF1R PIK3R1 CYP1B1 DAGLA CCR3 SASH3 MYD88 GFI1 MMP9 IL1RAPL2 PPBP IL22RA2 HYAL2 RIGI ZBTB20 F12 PRTN3 C1QTNF3 SPIRE1 HDAC9 OXSR1 NARS1 VSIG4 BCL2 NOTCH2 PDE2A TNFSF11 CMA1 PIN1 CDC42 TRPV4 OTUD4 TRIM41 CD24 CYBB CD200 MDK SYK GATA3 CXCR6 ACVR1 CDH5 FLT3 UNC119 CFI TNFRSF1A FERMT1 SPAST CHMP1A IL7 CYP19A1 IRGM ABCD1 IL15RA RAG2 IFITM3 CSF2RA BLNK IL24 APP ADA DDT TUSC2 EZH2 ADAR IFNK CD84 APC GAPDH CD44 LSM14A DICER1 MAPK1 C4B SNX6 GRN GPR17 ANGPT1 TIRAP CLCF1 PELI1 GHRL VAMP2 SMAD3 TICAM2 IL36A DRD3 CCL22 IL2RA CIT RARA PF4 RHOB CCL19 GGT1 TNFSF10 SERPINF1 PROC TRIM6 CST7 RELB APPL1 IL1B CASP8 ITCH TGFBR1 ARL3 LTA HSPB1 ACKR4 ETS1 VPS35 PRKACA PARP9 TP53 NDFIP1 CXCR1 CXCL17 IGF1R TRIM36 EGR1 CCL2 RXFP3 IL31 SPTBN1 XIAP KIF4A STAT4 PTAFR INAVA HIPK1 F2RL1 SERPINE1 TLE5 POLDIP2 CCL1 FAS TNFRSF4 PLEC PGLYRP2 S100B ISL1 LAPTM5 TRPV1 ARHGEF2 CXCL5 JAK2 ITGA2 MASP2 IL2RG BIN3 CXCL9 CNOT7 VCAM1 C5AR2 C1QBP SAMHD1 IL1R2 CENPV CLNK AOAH WNT3A WFDC1 FURIN MGST2 CALCA MYH9 ERAP1 CEBPB C8A CD2AP WNT5A ESPL1 ITGB3 CSF3 ARID5A CKAP2 KLHDC8B PLCG2 HSP90AB1 POU2AF1 EPOR AVPR2 ADAM17 SEMA4D CD96 PLD4 NLRP6 VEGFC GNAI3 SCIMP MFHAS1 NLRC3 SMC1A IFNB1 IL10 DDX1 STXBP2 BAP1 C3AR1 SLIT3 AFAP1L2 LY96 DHX58 IFNAR2 CXCR4 BRCA1 NMI CASP3 STK39 HSPA1A TCIRG1 TNFRSF18 EIF2AK2 OAS2 BCL2L1 SH2B3 GBP5 VPS4B UBE2K CCR2 ARG2 NLRP10 PTPRC ALOX5 ICAM1 CD6 PTX3 CCR10 NUSAP1 TAS1R2 MAPK14 GSN SMAD7 CXCL2 TNFSF9 EDN1 YTHDF3 MEFV FOXP3 ISG15 DHX33 OPN1MW PTGIS MMP3 NAPEPLD MYC PRDX2 HDAC4 IL4 IL10RB PDE4B AIM2 SMAD4 SHPK INPP5D MAP2K3 IGF1 CCRL2 LRFN5 CENPA IFI27 CASP12 GIT1 CIB1 CSF3R C5AR1 PLP2 CMKLR1 BBS4 CCR8 DNASE1L3 CD70 PIK3CD MAPK7 TTBK1 SNAP23 CHMP6 GAS6 TNFRSF13B CDK19 FCGR2B ITGA4 TNIP1 ZFP36 GFAP CCL4 WASHC5 CCR5 CSK CEBPA VIP GBP7 MITD1 CD46 AXL CDC14B CXCL12 NOD2 OTULIN PLCB1 TGFB3 KPNA6 DEFB114 TRADD MYH10 NR1H4 NLRP12 SLAMF8 POMC PXDN FRMD8 CHMP2A INCENP MAP10 TOLLIP SERPINF2 IRF8 AHSG SP100 JTB FABP4 IL18R1 AKAP8 EFHC2 ESR1 CCL3 MED1 DDIT3 PLK1 MBP TNFSF13B CR1L NUP62 TRIM21 ACP5 CLOCK CD55 ENPP3 IFNLR1 TYROBP TRAIP TGFB2 RNF125 PTPN1 RHBDD3 REL FASLG PDPN LHCGR PLA2G7 PRKCZ TLR4 WBP1L CEACAM1 CFB PTGS2 IFITM2 ACTR3 ATM NFATC4 CXCL1 CALM1 C2CD4A CRLF1 IFITM1 CTSG RBM15 CD300LF GIPC1 PTPN11 DHX9 NFKBIA RHBDF2 CACTIN IKBKG CD163 IFNA5 BCR NIPBL IRF7 DAB2IP DLL1 NRROS IL17D TNFRSF21 IRF4 DEFB1 GREM2 LIF CAMK4 CNR2 POLR3A ADORA2A F3 CHMP4B PSEN1 IRF3 TNFSF13 TNFRSF17 CREB3L3 LRRC19 CD74 ACE NINJ1 METTL3 CXCL14 ABCD2 TNFRSF13C CD86 ROCK1 CKLF VAMP8 IKBKB ARG1 VAMP7 CR2 ANXA1 FOS RHOA IL18 IDO1 CDC14A CCL17 PBK USP27X KIF14 IL23A DCST1 DDX3X CNTROB TNIP2 CCN3 OSM TNFAIP3 ADORA1 TRPM4 GPR35 MALT1 CCL26 PLA2G2D TREX1 PPM1B ZFPM1 AGER NODAL EFHC1 TXK GPNMB C1QC MCOLN2 TLR3 PSMB8 TRIM44 IL16 TRIL TGFB1 ZYX VEGFA MX2 TNFSF4 IRAK4 EDNRB CCR6 CHMP5 KIF3B TNFSF18 MKRN2 ADCYAP1 NR4A3 CDC6 XBP1 CHMP1B RTKN CSPP1 MAP3K7 PADI2 RELA SIGIRR FFAR4 TNFAIP6 CD28 PTGER2 C3 METRNL SPON2 BIRC7 IL21R NOL3 EDA NCF1 IL15 IL5RA TNF IRAK3 CSF1 USP50 GSTP1 RACGAP1 HCK EBI3 SUCNR1 PRKCD MUL1 MAP9 IL11 EPHA2 ITGB1 APOA2 FOXJ1 NR1H2 AGPAT1 ARF1 APCS PKP4 RSAD2 ECT2 IFNGR1 IL2 HK1 TICAM1 GREM1 PTK2B XCL1 NOTCH1 NOS2 SHCBP1L A2M FZD5 LZTS2 IL13RA1 IL20RA TNFRSF14 CFD SEPTIN6 PSTPIP1 CTSC TRAF5 TLR2 UNC13D NOD1 TRAF6 IL6ST SIRT1 USP18 INHA HDAC2 IL25 RB1 CRH LPL IL36G BCL3 IRF5 SOCS5 IL18BP CD200R1 AGPAT2 IL20RB ITIH4 CD247 ACKR3 ASH1L HAVCR2 CD80 NKG7 FADD SSTR5 IFNG TLR8 NR1D1 MMP12 C1QTNF12 CD68 SLAMF1 IFNA14 USP29 ALOX5AP PGLYRP1 TFF2 SMC3 IFNGR2 PANX1 E2F7 MVK PSMA6 SPIRE2 IL12RB1 NPY NR1D2 IRAK1 CCL7 ERRFI1 CCBE1 STX11 CARD11 BIRC2 CD47 TSPO GPSM3 CCR4 GNAS IL1A TWSG1 SPPL2B ADORA2B NFAM1 SNX33 TGFBR2 PML LRRK2 TNFRSF8 PLK2 JAGN1 IL1RN PLD3 GPR4 TWIST1 IFNA16 XCR1 CFH KLRC3 FZD4 DENND1B ADM BCL6 ORM2 BCL6B ILRUN FMN2 TMEM119 TBX21 TLR5 FCER1G LILRA6 TREM2 GSDMD CIDEA C9 ADIPOQ FOXC1 FNDC4 ANKRD53 KRT1 EXT1 SEMA7A IL33 NFKB2 MAP2K5 RPS19 DDX21 SOCS1 TRIM27 CEP55 CD33 KIR3DL2 IL3RA FFAR2 PDCD6IP PER1 SCN9A DRD2 TAFA3 LGALS1 NFKBIL1 IL17A TSLP TACR1 RPS3 RAD21 TRAF2 IL7R FFAR3 LACC1 CARD9 LPCAT3 TTC19 P2RX7 FOXO3 PLA2G2A IL17F TCN1 CD40LG IL1R1 KARS1 VRK2 CD160 IL4R SOCS3 TSKU SAA1 MACIR CX3CL1 FPR1 NPY5R PIK3CG CASP4 PTPN6 SLC2A10 ACKR2 ADCY8 KIF20B CD14 TIPE2 IRAK2 BPI CPNE1 ALKBH4 IL36RN FPR3 HGF MBL2 CD4 NLRX1 ZC3H12A ITGAV HMGB2 SPN ZP3 PTN PPP2CB CD27 CREB1 THPO NOX1 CLEC5A CTF1 DNASE1 SOS1 TYRO3
